Paper: PMC12460838 (part 1 of 6)
Source: Rummagene, which extracts columns of genes from supplementary tables. Genes are given as human symbols even where the study used another organism, and not in the table's order.

Column: 41467_2025_62419_MOESM1_ESM.docx-1-MappedGene
Genes (24): ADGRV1, CDKN1A, CFAP100, DHODH, DLG2, DNAJB4, DPYD, EDNRA, FTO, HDAC9, HFE, HSF5, ILRUN, KCNK3, KLF2, KLK13, MSRA, NPC1, NSF, OR9K2, PDE4B, SMG6, SREBF1, TAFA2

Column: 41467_2025_62419_MOESM14_ESM.xlsx-Supplementary_Data_12-Unnamed_1
Genes (1560): A4GALT, A4GNT, AAGAB, AAK1, ABCA10, ABCA5, ABCA6, ABCA9, ABCB9, ABCG5, ABCG8, ABHD10, ABHD15, ABHD17C, ABHD2, ABI2, ABI3, ACAA1, ACAD10, ACAT2, ACBD4, ACO2, ACOX1, ACP2, ACSL6, ACSM6, ACSS2, ACVR2B, ACYP1, ADAM15, ADAMTS13, ADAMTS7, ADAMTSL2, ADAMTSL4, ADGRV1, ADH1A, ADH1B, ADK, ADORA1, AGAP5, AGBL2, AGBL4, AGO2, AGPAT4, AHCY, AIDA, AK5, AKAP6, ALDH2, ALKBH5, AMBRA1, AMIGO1, AMIGO3, AMT, ANGPTL4, ANGPTL6, ANKRD10, ANKRD13B, ANKRD42, ANKRD9, ANKS1A, ANO2, ANXA11, ANXA4, ANXA7, ANXA9, AOPEP, AP1M2, AP3M1, AP4B1, AP5B1, APEH, APOA1, APOA5, APOB, APOC1, APOC2, APOC4, APOE, AREL1, ARFGAP2, ARHGAP1, ARHGAP10, ARHGAP15, ARHGAP24, ARHGAP26, ARHGAP27, ARHGAP42, ARHGAP9, ARHGEF2, ARHGEF26, ARHGEF7, ARIH2, ARL13B, ARL17A, ARL17B, ARL3, ARL6IP4, ARLN, ARMC8, ARMH3, ARMS2, ARNT, ARNT2, AS3MT, ASAH1, ASH1L, ASIC3, ASIP, ASXL2, ASZ1, ATAD2, ATG13, ATG4D, ATG9B, ATIC, ATP1B1, ATP2B1, ATP5F1B, ATP5MC1, ATP5MK, ATP6V0A1, ATPAF2, ATRIP, ATXN1, ATXN2, ATXN3, ATXN7L2, AXL, B3GNT3, B3GNT8, B4GALNT2, B9D2, BAG2, BAG5, BAZ2A, BCAM, BCAP29, BCAR1, BCAS2, BCAS3, BCKDHA, BCKDK, BCL2L15, BCL3, BCL7C, BECN1, BEND6, BEST3, BGLAP, BLMH, BLTP3A, BLZF1, BMAL1, BMP1, BMPR2, BNIP1, BNIPL, BOLA1, BORCS7, BRAP, BRD8, BRICD5, BROX, BSN, BSND, BTBD16, BTN3A2, BUD13, C12orf43, C19orf38, C1QTNF4, C1R, C1S, C1orf122, C1orf185, C1orf54, C1orf74, C20orf173, C2CD4D, C2orf68, C2orf69, C3orf22, C3orf62, C4BPA, C4BPB, C5, C5orf47, C6orf163, CABIN1, CACFD1, CACNA2D2, CALCOCO2, CALCRL, CALHM2, CALHM3, CAMK1D, CAMK2D, CAMK2G, CAMKK2, CAMKV, CAND2, CAPG, CARD8, CARF, CARM1, CARMIL1, CARS2, CASC3, CASQ2, CASTOR1, CASZ1, CATSPER2, CATSPERB, CAV1, CAV2, CAVIN1, CBR4, CBX5, CCDC134, CCDC141, CCDC157, CCDC158, CCDC181, CCDC62, CCDC71, CCDC90B, CCDC97, CCM2, CCNL1, CCT2, CD28, CDC123, CDC14B, CDC23, CDC25C, CDC27, CDH13, CDHR4, CDK2AP1, CDK3, CDK6, CDKN1A, CDKN2A, CDKN2B, CDKN2C, CDKN2D, CEL, CELF1, CELF3, CELSR2, CELSR3, CEMIP, CEP250, CEP68, CEP70, CEP85L, CERS2, CETP, CFAP100, CFAP119, CFAP161, CFAP206, CFAP43, CFAP58, CFAP70, CFDP1, CFL2, CFTR, CGA, CGGBP1, CHADL, CHCHD1, CHD3, CHMP3, CHRM4, CHRNA3, CHRNA5, CHRNB4, CHST13, CHST6, CKAP5, CKB, CKM, CKMT1A, CKS1B, CLK2, CLP1, CLSTN3, CLUH, CMTM5, CMTR2, CNNM2, CNRIP1, CNTNAP1, CNTRL, COG5, COL17A1, COL4A1, COL4A2, COL7A1, COPS3, COPZ1, COPZ2, CORO6, CPEB4, CPNE1, CPNE5, CPSF7, CREB3L1, CREB5, CREBRF, CRHR1, CRIM1, CRLF1, CRLF3, CRTC1, CSE1L, CSF3, CSTPP1, CTAGE1, CTDSPL, CTF1, CTNNA1, CTPS1, CTRB1, CTRB2, CTSA, CTSB, CTSH, CTSK, CTSS, CTSW, CUEDC2, CUL7, CUX2, CXCL12, CYB561D2, CYB5D1, CYB5R3, CYP17A1, CYP20A1, CYP27C1, CYP2A6, CYP2D6, CYP46A1, CYP4F12, CYP4V2, CYTH1, DAB2IP, DAG1, DAGLB, DALRD3, DAP3, DCAF4, DCAKD, DCHS2, DCLRE1B, DCST1, DCST2, DDB2, DDX31, DDX56, DEK, DEMA1, DENND5A, DENR, DESI1, DGKB, DGKI, DGKZ, DHFR2, DHODH, DHX30, DHX36, DHX38, DHX58, DLEC1, DLG2, DLST, DMAC2, DMPK, DMRTA2, DMTN, DMWD, DNAH2, DNAJB4, DNAJC1, DNAJC9, DNM2, DNTTIP1, DOCK3, DOCK6, DOK2, DPAGT1, DPF3, DPH1, DPT, DPY19L1, DPYD, DRAP1, DRC3, DRG2, DST, DUS4L, DYDC2, DYNLRB1, E4F1, ECD, EDEM2, EDNRA, EFCAB13, EFCAB5, EFHD1, EFNA3, EFNA4, EGR1, EHBP1L1, EIF2B2, EIF5, EIF6, ELAPOR1, ELL, ELOVL3, ELP3, EML1, EML2, ENPEP, ENSA, ENTREP3, EPB41L1, EPHA10, EPHA3, EPS15, EPS8L1, ERBB2, ERBB4, ERCC2, ERCC3, ERGIC3, ERICH4, ERP29, ESR2, ESYT3, ETF1, ETV7, EXOSC5, F10, F11, F2, F5, F7, FAAP20, FABP2, FADS1, FADS2, FADS3, FAF1, FAH, FAIM, FAM117B, FAM13B, FAM149A, FAM149B1, FAM171B, FAM177B, FAM180B, FAM184A, FAM220A, FAM43A, FAM47E, FAM53C, FAM89B, FANCC, FASTKD4, FBF1, FBLN5, FBN2, FBXL15, FBXL19, FBXL20, FBXO32, FBXO46, FCF1, FCHO1, FDFT1, FDPS, FDX2, FEN1, FER, FES, FEZ2, FGA, FGB, FGD5, FGD6, FGF17, FGF21, FGF5, FGG, FGL1, FHL3, FHL5, FIP1L1, FIRRM, FKBP10, FKBP5, FKBP7, FLAD1, FLT1, FMO3, FN1, FNBP4, FNDC3B, FOLH1, FOXA3, FOXC1, FOXO6, FOXRED1, FRMD4B, FRMD5, FRS2, FTCDNL1, FTO, FUBP1, FURIN, FUS, FUT1, FUT2, GABPB2, GALK1, GALNT4, GATA6, GATAD1, GATC, GBA1, GBF1, GBGT1, GDF5, GFI1B, GFOD1, GFRA3, GGCX, GGT5, GGT7, GHDC, GID4, GIGYF2, GIP, GIPC2, GIPR, GIT1, GJA1, GJA8, GJB7, GLMP, GMCL1, GMDS, GMPPB, GNB4, GNGT2, GNMT, GOLPH3L, GON4L, GORAB, GOSR1, GOSR2, GP6, GPHRB, GPN3, GPR149, GPR17, GPR22, GPR63, GPR84, GPX1, GRB2, GRB7, GRK5, GSDMA, GSDMB, GSS, GSTM1, GSTM3, GSTM4, GSTO1, GSTO2, GTF2IRD2, GTF2IRD2B, GUCY1A1, GUCY1B1, GYPC, H1-6, H2AC6, H2AX, H2BC4, H3-3B, H4C3, HABP4, HAND2, HAPLN3, HARBI1, HAUS8, HBP1, HCAR1, HCN3, HCN4, HDAC9, HDGFL1, HECTD4, HERPUD1, HFE, HHAT, HHIPL1, HHIPL2, HIC1, HIP1, HIP1R, HK1, HMBS, HMGN4, HNF1A, HNRNPA0, HNRNPA1, HNRNPM, HNRNPUL1, HORMAD1, HOXB2, HOXB3, HOXC4, HP, HPR, HR, HSD17B12, HSD17B6, HSD3B7, HSF2, HSF5, HSPA4, HSPG2, HTRA1, HVCN1, HYAL1, HYAL3, HYKK, HYOU1, ICA1L, IFI27L2, IGF1R, IGF2BP1, IGF2R, IHO1, IKZF3, IL16, IL20RB, IL6R, ILF3, ILRUN, IMMT, IMPDH2, INA, ING1, INKA1, INPP5B, INTS10, IP6K1, IP6K2, IPO9, IREB2, IRF1, IRF6, IRS1, ISOC1, ITCH, ITGAX, ITGB3, ITGB5, ITIH3, ITIH4, IWS1, IZUMO1, JCAD, JMJD1C, KALRN, KANK2, KANSL1, KAT2A, KAT5, KAT8, KBTBD4, KCND3, KCNE2, KCNH2, KCNH4, KCNJ13, KCNJ5, KCNK3, KCNK5, KCNK7, KCNN2, KCNN3, KDELR2, KDM1B, KDM3A, KDM3B, KDM6B, KEAP1, KHK, KIAA2012, KIF20A, KIF3C, KIFAP3, KIRREL3, KL, KLC1, KLF2, KLHDC8B, KLHL26, KLHL3, KLK13, KLKB1, KMT5A, KNG1, KPNA2, KPNB1, KRI1, KRIT1, L3MBTL2, LAMB2, LCMT2, LDAH, LDLR, LENEP, LGI3, LHX3, LIMS2, LINGO4, LIPA, LLGL1, LMOD1, LNX1, LOX, LOXL4, LPA, LPIN3, LPL, LRAT, LRIG1, LRMDA, LRP4, LRRC10, LRRC37A, LRRC37A2, LRRC3C, LRRC55, LTBP2, LYSMD3, LYZ, MAD1L1, MAD2L1, MADD, MAGI3, MAIP1, MAMSTR, MAN2A2, MANEAL, MAP1A, MAP1LC3A, MAP1S, MAP3K11, MAP3K2, MAP3K4, MAPDA, MAPK13, MAPKAPK5, MAPT, MARCHF2, MARK3, MARK4, MAS1, MAT2A, MCF2L, MCL1, MDK, MED22, MED24, MED9, MEI1, MEIOSIN, METTL16, METTL18, MEX3C, MFGE8, MFN1, MIA3, MIEF2, MIEN1, MIGA1, MKRN2, MKRN2OS, MLH3, MLLT10, MLST8, MLX, MMP13, MMP24, MON1A, MORF4L1, MORN1, MORN3, MPHOSPH9, MPO, MRAS, MROH9, MRPL18, MRPL35, MRPL38, MRPL9, MRPS16, MRPS25, MRPS6, MSL2, MSRA, MSRB1, MSS51, MST1, MST1R, MSTO1, MTAP, MTCH2, MTF1, MTHFD1, MTMR11, MTMR4, MTRFR, MTUS1, MUC1, MUC13, MXD1, MYBPC3, MYBPHL, MYD88, MYH6, MYH7, MYH7B, MYL2, MYMK, MYO15A, MYO18B, MYO1F, MYO7B, MYO9B, MYOC, MYOCD, MYOG, MYOT, MYOZ1, MYOZ2, MYRF, MYRFL, N4BP2L1, N4BP2L2, NAA25, NAA38, NAA80, NACA, NAGA, NAGLU, NAT2, NAV1, NAV2, NAXD, NBEAL1, NCF1, NCK1, NCKIPSD, NCOA6, NDST2, NDUFA12, NDUFA6, NDUFAF3, NDUFB10, NDUFS3, NEBL, NECTIN2, NEK9, NEMP1, NEURL1, NEURL2, NEXN, NFE2, NFKB2, NFS1, NGEF, NHERF4, NICN1, NKPD1, NKX2-5, NLRP2, NME5, NME7, NME9, NOA1, NOC3L, NOL7, NOP58, NOS3, NPC1, NPEPPS, NPM2, NR1H3, NR2C1, NR2F6, NR3C1, NRBF2, NSF, NSG2, NSRP1, NSUN3, NT5C2, NT5DC2, NT5DC3, NTAQ1, NTMT2, NTN5, NUDT13, NUDT5, NUP160, OASL, OAZ3, OBP2B, ODAD3, OGFOD2, OLFML3, OR10A7, OR10AG1, OR2W3, OR4A15, OR4A16, OR4A47, OR4B1, OR4C11, OR4C15, OR4C5, OR4C6, OR4P4, OR4S1, OR4S2, OR4X2, OR5AP2, OR5AR1, OR5AS1, OR5D14, OR5D16, OR5D18, OR5F1, OR5I1, OR5J2, OR5L2, OR5M1, OR5M10, OR5M11, OR5M3, OR5M8, OR5M9, OR5T1, OR5T2, OR5T3, OR5W2, OR6C1, OR6C6, OR6C74, OR8H1, OR8H2, OR8H3, OR8I2, OR8J1, OR8J3, OR8K1, OR8K5, OR8U1, OR9G1, OR9G4, OR9K2, ORAI3, ORC3, ORMDL3, OSBPL9, OSM, OSR1, OVCA2, OVOL1, OXSR1, P2RX3, P2RX4, P4HA1, P4HA2, P4HTM, PACSIN3, PAFAH1B1, PALLD, PAQR6, PARP12, PBXIP1, PCCB, PCGF6, PCIF1, PCM1, PCNX3, PCSK9, PCYOX1, PDCD11, PDE4B, PDE5A, PDGFD, PDIA3, PDLIM4, PDS5B, PEMT, PEX26, PEX6, PFKFB4, PGA5, PGAP3, PGF, PGP, PHACTR1, PHB1, PHETA1, PHF19, PHF20, PHLDB2, PHLPP2, PHOSPHO1, PHTF1, PHYHIP, PID1, PIGU, PIK3CB, PITPNM2, PITX2, PITX3, PJVK, PKD2L2, PKIB, PKLR, PKP2, PLAU, PLCE1, PLCG1, PLCG2, PLCXD2, PLEK, PLEKHA1, PLEKHA3, PLEKHG3, PLEKHM1, PLG, PLGLB1, PLN, PLPP3, PLRG1, PLTP, PMF1, PMFBP1, PMM1, PMVK, PNLDC1, PNMT, PNPLA3, POC1B, POFUT4, POLR1A, POLR2B, POLR3G, POLR3H, POP5, PPFIA4, PPIP5K1, PPM1E, PPP1R1B, PPP1R36, PPP1R37, PPP1R3B, PPP2R3A, PPP2R3C, PPP3CB, PRAM1, PRDM16, PREX1, PRIM1, PRKAR2A, PRKAR2B, PRKCSH, PRKCZ, PRKRA, PROC, PROCR, PRORP, PROS1, PROX2, PRRX1, PRSS53, PRUNE1, PSD, PSEN1, PSMA4, PSMC3, PSRC1, PTGES3, PTK2, PTK7, PTPMT1, PTPN11, PTPN22, PTPRJ, PUS10, PYGO2, PYROXD2, QARS1, QPCTL, QRICH1, QSOX2, QTRT1, R3HCC1L, R3HDM2, RAB11B, RAB1A, RAB23, RAB3IL1, RAB3IP, RAB44, RAB5C, RAC1, RAD51C, RAI1, RALGDS, RANGAP1, RAPH1, RAPSN, RASGEF1B, RASIP1, RASSF1, RBM39, RBM5, RBM6, RBMS2, RCOR1, RDH13, REEP1, REEP2, REEP3, REEP4, RELA, REST, RETSAT, REX1BD, REXO4, RFT1, RFX5, RGL3, RHOA, RIIAD1, RILPL2, RIOK3, RIT1, RMC1, RMND5A, RNASEH2C, RNF103, RNF11, RNF123, RNF144B, RNF151, RNF181, RNF215, RNF26, RNF40, RNF43, ROMO1, RORC, RPEL1, RPH3A, RPL36AL, RPL3L, RPL6, RPL7A, RPRML, RPS2, RPS6KL1, RSBN1, RSPH6A, RTN4RL1, S1PR5, SACK1C, SAMM50, SANBR, SARS1, SATB2, SAYSD1, SBF2, SBNO1, SCAMP3, SCAND1, SCARA5, SCARB1, SCGN, SCMH1, SCN10A, SCN5A, SCUBE1, SCUBE2, SCYL3, SEC24C, SEC24D, SEC61A2, SELE, SELENBP1, SELENOI, SELL, SELP, SEMA3F, SEMA4A, SEMA5A, SEMA6C, SEMA6D, SEPTIN4, SERHL2, SERINC1, SERPINA1, SERPINH1, SERTAD4, SETD1A, SETDB1, SF3A3, SF3B2, SF3B4, SFMBT1, SFR1, SFTPB, SFTPC, SFXN2, SGK1, SGSM2, SH2B3, SH3PXD2A, SH3RF1, SHC1, SHISA4, SHISA8, SHROOM1, SHROOM3, SIDT2, SIPA1, SIX5, SKA2, SKAP1, SKI, SKIDA1, SLC17A3, SLC19A2, SLC1A4, SLC22A1, SLC22A2, SLC22A3, SLC22A4, SLC22A5, SLC25A26, SLC25A44, SLC26A4, SLC26A6, SLC27A6, SLC2A12, SLC2A6, SLC35A1, SLC35D2, SLC35D4, SLC35F1, SLC35F6, SLC35G2, SLC37A4, SLC39A13, SLC44A2, SLC5A3, SLC68A1, SLC6A4, SLC71A2, SLFNL1, SLIT3, SLK, SMAD3, SMAD7, SMARCA4, SMDT1, SMG5, SMG6, SMIM8, SMUG1, SNF8, SNORC, SNRNP27, SNRNP35, SNRPC, SNRPD2, SNU13, SNX21, SNX27, SNX32, SORT1, SPATA25, SPATS2L, SPC24, SPI1, SPOCK1, SPPL2C, SPPL3, SPSB2, SPTSSA, SREBF1, SREBF2, SRFBP1, SRR, SSH2, SSPN, SSR3, SSRP1, ST3GAL4, ST8SIA4, STAB2, STAC2, STAG1, STARD3, STAT3, STAT5A, STAT5B, STBD1, STH, STKLD1, STN1, STRC, STX19, STX1B, STX4, STXBP5, SULT2B1, SUPT4H1, SURF1, SURF2, SURF4, SURF6, SUSD2, SV2A, SWAP70, SYMPK, SYNE2, SYNPO2L, SYPL2, SYT11, SYT14, TACR2, TAF1A, TAF5, TAFA2, TAGLN, TAGLN3, TARS2, TBC1D12, TBC1D32, TBKBP1, TBL3, TBX20, TBX5, TBXAS1, TC2N, TCAP, TCF21, TCTA, TDRD10, TDRD15, TDRKH, TEAD3, TEF, TEN1, TES, TEX14, TEX2, TFPI, TGFB1, TGFB2, THAP5, THBS3, THOC5, THRB, TIMM17A, TIMM29, TIPARP, TLR2, TLR3, TMED1, TMED10, TMED4, TMEM106B, TMEM116, TMEM150A, TMEM170A, TMEM183A, TMEM258, TMEM40, TMEM41B, TMEM59, TMEM59L, TMEM79, TMEM88, TMEM91, TMEM9B, TNFRSF13C, TNS1, TOM1L2, TOMM40, TOP1, TP53BP1, TP53I13, TP53INP2, TPBG, TPMT, TRAF1, TRAF3IP3, TRAFD1, TRAIP, TREX1, TRIM22, TRIM36, TRIM37, TRIM38, TRIM47, TRIM48, TRIM49B, TRIM5, TRIM51, TRIM58, TRIM64C, TRIM65, TRIM73, TRMT61A, TRPC4AP, TSC2, TSEN2, TSPAN14, TSPAN15, TSPOAP1, TSR1, TTC39A, TTLL6, TTN, TUBA8, TUBG2, TUBGCP4, TUFT1, TULP1, TVP23B, TWIST1, TXNDC12, TXNL4B, TYW5, UBA52, UBA7, UBE2Z, UFL1, UGGT1, UMPS, UNC119B, UNC13D, UNK, UQCC1, UROC1, USP15, USP19, USP24, USP34, USP36, USP39, USP4, USP53, USP54, UST, UTP11, VAMP5, VAMP8, VANGL1, VCL, VEGFA, VEPH1, VEZT, VKORC1, VPS11, VPS37B, VWF, WBP1L, WBP2, WBP2NL, WDR12, WDR5, WDR59, WDR6, WFDC10B, WFDC3, WIPF1, WNT2, WNT3, WNT8A, WNT9B, WT1, WTAP, XCL1, XCL2, XPO1, XPO7, XRCC6, XXYLT1, YEATS4, YIPF2, YLPM1, YRDC, YY1AP1, ZBTB7B, ZBTB7C, ZC2HC1C, ZC3HC1, ZCCHC10, ZEB2, ZFHX3, ZFP1, ZFPM1, ZFPM2, ZHX3, ZNF19, ZNF292, ZNF322, ZNF335, ZNF367, ZNF408, ZNF410, ZNF414, ZNF451, ZNF469, ZNF513, ZNF598, ZNF629, ZNF639, ZNF646, ZNF652, ZNF653, ZNF668, ZNF768, ZNF827, ZNF831, ZPBP2, ZPR1, ZSWIM8, ZXDC

Column: 41467_2025_62419_MOESM14_ESM.xlsx-Supplementary_Data_12-Unnamed_2
Genes (1562): A4GALT, A4GNT, AAGAB, AAK1, ABCA10, ABCA5, ABCA6, ABCA9, ABCB9, ABCG5, ABCG8, ABHD10, ABHD15, ABHD17C, ABHD2, ABI2, ABI3, ACAA1, ACAD10, ACAT2, ACBD4, ACO2, ACOX1, ACP2, ACSL6, ACSM6, ACSS2, ACVR2B, ACYP1, ADAM15, ADAMTS13, ADAMTS7, ADAMTSL2, ADAMTSL4, ADGRV1, ADH1A, ADH1B, ADK, ADORA1, AGAP5, AGBL2, AGBL4, AGO2, AGPAT4, AHCY, AIDA, AK5, AKAP6, ALDH2, ALKBH5, AMBRA1, AMIGO1, AMIGO3, AMT, ANGPTL4, ANGPTL6, ANKRD10, ANKRD13B, ANKRD42, ANKRD9, ANKS1A, ANO2, ANXA11, ANXA4, ANXA7, ANXA9, AOPEP, AP1M2, AP3M1, AP4B1, AP5B1, APEH, APOA1, APOA5, APOB, APOC1, APOC2, APOC4, APOE, AREL1, ARFGAP2, ARHGAP1, ARHGAP10, ARHGAP15, ARHGAP24, ARHGAP26, ARHGAP27, ARHGAP42, ARHGAP9, ARHGEF2, ARHGEF26, ARHGEF7, ARIH2, ARL13B, ARL17A, ARL17B, ARL3, ARL6IP4, ARLN, ARMC8, ARMH3, ARMS2, ARNT, ARNT2, AS3MT, ASAH1, ASH1L, ASIC3, ASIP, ASXL2, ASZ1, ATAD2, ATG13, ATG4D, ATG9B, ATIC, ATP1B1, ATP2B1, ATP5F1B, ATP5MC1, ATP5MK, ATP6V0A1, ATPAF2, ATRIP, ATXN1, ATXN2, ATXN3, ATXN7L2, AXL, B3GNT3, B3GNT8, B4GALNT2, B9D2, BAG2, BAG5, BAZ2A, BCAM, BCAP29, BCAR1, BCAS2, BCAS3, BCKDHA, BCKDK, BCL2L15, BCL3, BCL7C, BECN1, BEND6, BEST3, BGLAP, BLMH, BLTP3A, BLZF1, BMAL1, BMP1, BMPR2, BNIP1, BNIPL, BOLA1, BORCS7, BRAP, BRD8, BRICD5, BROX, BSN, BSND, BTBD16, BTN3A2, BUD13, C12orf43, C19orf38, C1QTNF4, C1R, C1S, C1orf122, C1orf185, C1orf54, C1orf74, C20orf173, C2CD4D, C2orf68, C2orf69, C3orf22, C3orf62, C4BPA, C4BPB, C5, C5orf47, C6orf163, CABIN1, CACFD1, CACNA2D2, CALCOCO2, CALCRL, CALHM2, CALHM3, CAMK1D, CAMK2D, CAMK2G, CAMKK2, CAMKV, CAND2, CAPG, CARD8, CARF, CARM1, CARMIL1, CARS2, CASC3, CASQ2, CASTOR1, CASZ1, CATSPER2, CATSPERB, CAV1, CAV2, CAVIN1, CBR4, CBX5, CCDC134, CCDC141, CCDC157, CCDC158, CCDC181, CCDC62, CCDC71, CCDC90B, CCDC97, CCM2, CCNL1, CCT2, CD28, CDC123, CDC14B, CDC23, CDC25C, CDC27, CDH13, CDHR4, CDK2AP1, CDK3, CDK6, CDKN1A, CDKN2A, CDKN2B, CDKN2C, CDKN2D, CEL, CELF1, CELF3, CELSR2, CELSR3, CEMIP, CEP250, CEP68, CEP70, CEP85L, CERS2, CETP, CFAP100, CFAP119, CFAP161, CFAP206, CFAP43, CFAP58, CFAP70, CFDP1, CFL2, CFTR, CGA, CGGBP1, CHADL, CHCHD1, CHD3, CHMP3, CHRM4, CHRNA3, CHRNA5, CHRNB4, CHST13, CHST6, CKAP5, CKB, CKM, CKMT1A, CKS1B, CLK2, CLP1, CLSTN3, CLUH, CMTM5, CMTR2, CNNM2, CNRIP1, CNTNAP1, CNTRL, COG5, COL17A1, COL4A1, COL4A2, COL7A1, COPS3, COPZ1, COPZ2, CORO6, CPEB4, CPNE1, CPNE5, CPSF7, CREB3L1, CREB5, CREBRF, CRHR1, CRIM1, CRLF1, CRLF3, CRTC1, CSE1L, CSF3, CSTPP1, CTAGE1, CTDSPL, CTF1, CTNNA1, CTPS1, CTRB1, CTRB2, CTSA, CTSB, CTSH, CTSK, CTSS, CTSW, CUEDC2, CUL7, CUX2, CXCL12, CYB561D2, CYB5D1, CYB5R3, CYP17A1, CYP20A1, CYP27C1, CYP2A6, CYP2D6, CYP46A1, CYP4F12, CYP4V2, CYTH1, DAB2IP, DAG1, DAGLB, DALRD3, DAP3, DCAF4, DCAKD, DCHS2, DCLRE1B, DCST1, DCST2, DDB2, DDX31, DDX56, DEK, DEMA1, DENND5A, DENR, DESI1, DGKB, DGKI, DGKZ, DHFR2, DHODH, DHX30, DHX36, DHX38, DHX58, DLEC1, DLG2, DLST, DMAC2, DMPK, DMRTA2, DMTN, DMWD, DNAH2, DNAJB4, DNAJC1, DNAJC9, DNM2, DNTTIP1, DOCK3, DOCK6, DOK2, DPAGT1, DPF3, DPH1, DPT, DPY19L1, DPYD, DRAP1, DRC3, DRG2, DST, DUS4L, DYDC2, DYNLRB1, E4F1, ECD, EDEM2, EDNRA, EFCAB13, EFCAB5, EFHD1, EFNA3, EFNA4, EGR1, EHBP1L1, EIF2B2, EIF5, EIF6, ELAPOR1, ELL, ELOVL3, ELP3, EML1, EML2, ENPEP, ENSA, ENTREP3, EPB41L1, EPHA10, EPHA3, EPS15, EPS8L1, ERBB2, ERBB4, ERCC2, ERCC3, ERGIC3, ERICH4, ERP29, ESR2, ESYT3, ETF1, ETV7, EXOSC5, F10, F11, F2, F5, F7, FAAP20, FABP2, FADS1, FADS2, FADS3, FAF1, FAH, FAIM, FAM117B, FAM13B, FAM149A, FAM149B1, FAM171B, FAM177B, FAM180B, FAM184A, FAM220A, FAM43A, FAM47E, FAM53C, FAM89B, FANCC, FASTKD4, FBF1, FBLN5, FBN2, FBXL15, FBXL19, FBXL20, FBXO32, FBXO46, FCF1, FCHO1, FDFT1, FDPS, FDX2, FEN1, FER, FES, FEZ2, FGA, FGB, FGD5, FGD6, FGF17, FGF21, FGF5, FGG, FGL1, FHL3, FHL5, FIP1L1, FIRRM, FKBP10, FKBP5, FKBP7, FLAD1, FLT1, FMO3, FN1, FNBP4, FNDC3B, FOLH1, FOXA3, FOXC1, FOXO6, FOXRED1, FRMD4B, FRMD5, FRS2, FTCDNL1, FTO, FUBP1, FURIN, FUS, FUT1, FUT2, GABPB2, GALK1, GALNT4, GATA6, GATAD1, GATC, GBA1, GBF1, GBGT1, GDF5, GFI1B, GFOD1, GFRA3, GGCX, GGT5, GGT7, GHDC, GID4, GIGYF2, GIP, GIPC2, GIPR, GIT1, GJA1, GJA8, GJB7, GLMP, GMCL1, GMDS, GMPPB, GNB4, GNGT2, GNMT, GOLPH3L, GON4L, GORAB, GOSR1, GOSR2, GP6, GPHRB, GPN3, GPR149, GPR17, GPR22, GPR63, GPR84, GPX1, GRB2, GRB7, GRK5, GSDMA, GSDMB, GSS, GSTM1, GSTM3, GSTM4, GSTO1, GSTO2, GTF2IRD2, GTF2IRD2B, GUCY1A1, GUCY1B1, GYPC, H1-6, H2AC6, H2AX, H2BC4, H3-3B, H4C3, HABP4, HAND2, HAPLN3, HARBI1, HAUS8, HBP1, HCAR1, HCN3, HCN4, HDAC9, HDGFL1, HECTD4, HERPUD1, HFE, HHAT, HHIPL1, HHIPL2, HIC1, HIP1, HIP1R, HK1, HMBS, HMGN4, HNF1A, HNRNPA0, HNRNPA1, HNRNPM, HNRNPUL1, HORMAD1, HOXB2, HOXB3, HOXC4, HP, HPR, HR, HSD17B12, HSD17B6, HSD3B7, HSF2, HSF5, HSPA4, HSPG2, HTRA1, HVCN1, HYAL1, HYAL3, HYKK, HYOU1, ICA1L, IFI27L2, IGF1R, IGF2BP1, IGF2R, IHO1, IKZF3, IL16, IL20RB, IL6R, ILF3, ILRUN, IMMT, IMPDH2, INA, ING1, INKA1, INPP5B, INTS10, IP6K1, IP6K2, IPO9, IREB2, IRF1, IRF6, IRS1, ISOC1, ITCH, ITGAX, ITGB3, ITGB5, ITIH3, ITIH4, IWS1, IZUMO1, JCAD, JMJD1C, KALRN, KANK2, KANSL1, KAT2A, KAT5, KAT8, KBTBD4, KCND3, KCNE2, KCNH2, KCNH4, KCNJ13, KCNJ5, KCNK3, KCNK5, KCNK7, KCNN2, KCNN3, KDELR2, KDM1B, KDM3A, KDM3B, KDM6B, KEAP1, KHK, KIAA2012, KIF20A, KIF3C, KIFAP3, KIRREL3, KL, KLC1, KLF2, KLHDC8B, KLHL26, KLHL3, KLK13, KLKB1, KMT5A, KNG1, KPNA2, KPNB1, KRI1, KRIT1, L3MBTL2, LAMB2, LCMT2, LDAH, LDLR, LENEP, LGI3, LHX3, LIMS2, LINGO4, LIPA, LLGL1, LMOD1, LNX1, LOX, LOXL4, LPA, LPIN3, LPL, LRAT, LRIG1, LRMDA, LRP4, LRRC10, LRRC37A, LRRC37A2, LRRC3C, LRRC55, LTBP2, LYSMD3, LYZ, MAD1L1, MAD2L1, MADD, MAGI3, MAIP1, MAMSTR, MAN2A2, MANEAL, MAP1A, MAP1LC3A, MAP1S, MAP3K11, MAP3K2, MAP3K4, MAPDA, MAPK13, MAPKAPK5, MAPT, MARCHF2, MARK3, MARK4, MAS1, MAT2A, MCF2L, MCL1, MDK, MED22, MED24, MED9, MEI1, MEIOSIN, METTL16, METTL18, MEX3C, MFGE8, MFN1, MIA3, MIEF2, MIEN1, MIGA1, MKRN2, MKRN2OS, MLH3, MLLT10, MLST8, MLX, MMP13, MMP24, MON1A, MORF4L1, MORN1, MORN3, MPHOSPH9, MPO, MRAS, MROH9, MRPL18, MRPL35, MRPL38, MRPL9, MRPS16, MRPS25, MRPS6, MSL2, MSRA, MSRB1, MSS51, MST1, MST1R, MSTO1, MTAP, MTCH2, MTF1, MTHFD1, MTMR11, MTMR4, MTRFR, MTUS1, MUC1, MUC13, MXD1, MYBPC3, MYBPHL, MYD88, MYH6, MYH7, MYH7B, MYL2, MYMK, MYO15A, MYO18B, MYO1F, MYO7B, MYO9B, MYOC, MYOCD, MYOG, MYOT, MYOZ1, MYOZ2, MYRF, MYRFL, N4BP2L1, N4BP2L2, NAA25, NAA38, NAA80, NACA, NAGA, NAGLU, NAT2, NAV1, NAV2, NAXD, NBEAL1, NCF1, NCK1, NCKIPSD, NCOA6, NDST2, NDUFA12, NDUFA6, NDUFAF3, NDUFB10, NDUFS3, NEBL, NECTIN2, NEK9, NEMP1, NEURL1, NEURL2, NEXN, NFE2, NFKB2, NFS1, NGEF, NHERF4, NICN1, NKPD1, NKX2-5, NLRP2, NME5, NME7, NME9, NOA1, NOC3L, NOL7, NOP58, NOS3, NPC1, NPEPPS, NPM2, NR1H3, NR2C1, NR2F6, NR3C1, NRBF2, NSF, NSG2, NSRP1, NSUN3, NT5C2, NT5DC2, NT5DC3, NTAQ1, NTMT2, NTN5, NUDT13, NUDT5, NUP160, OASL, OAZ3, OBP2B, ODAD3, OGFOD2, OLFML3, OR10A7, OR10AG1, OR2W3, OR4A15, OR4A16, OR4A47, OR4B1, OR4C11, OR4C15, OR4C5, OR4C6, OR4P4, OR4S1, OR4S2, OR4X2, OR5AP2, OR5AR1, OR5AS1, OR5D14, OR5D16, OR5D18, OR5F1, OR5I1, OR5J2, OR5L2, OR5M1, OR5M10, OR5M11, OR5M3, OR5M8, OR5M9, OR5T1, OR5T2, OR5T3, OR5W2, OR6C1, OR6C6, OR6C74, OR8H1, OR8H2, OR8H3, OR8I2, OR8J1, OR8J3, OR8K1, OR8K5, OR8U1, OR9G1, OR9G4, OR9K2, ORAI3, ORC3, ORMDL3, OSBPL9, OSM, OSR1, OVCA2, OVOL1, OXSR1, P2RX3, P2RX4, P4HA1, P4HA2, P4HTM, PACSIN3, PAFAH1B1, PALLD, PAQR6, PARP12, PBXIP1, PCCB, PCGF6, PCIF1, PCM1, PCNX3, PCSK9, PCYOX1, PDCD11, PDE4B, PDE5A, PDGFD, PDIA3, PDLIM4, PDS5B, PEMT, PEX26, PEX6, PFKFB4, PGA5, PGAP3, PGF, PGP, PHACTR1, PHB1, PHETA1, PHF19, PHF20, PHLDB2, PHLPP2, PHOSPHO1, PHTF1, PHYHIP, PID1, PIGU, PIK3CB, PITPNM2, PITX2, PITX3, PJVK, PKD2L2, PKIB, PKLR, PKP2, PLAU, PLCE1, PLCG1, PLCG2, PLCXD2, PLEK, PLEKHA1, PLEKHA3, PLEKHG3, PLEKHM1, PLG, PLGLB1, PLN, PLPP3, PLRG1, PLTP, PMF1, PMFBP1, PMM1, PMVK, PNLDC1, PNMT, PNPLA3, POC1B, POFUT4, POLR1A, POLR2B, POLR3G, POLR3H, POP5, PPFIA4, PPIP5K1, PPM1E, PPP1R1B, PPP1R36, PPP1R37, PPP1R3B, PPP2R3A, PPP2R3C, PPP3CB, PRAM1, PRDM16, PREX1, PRIM1, PRKAR2A, PRKAR2B, PRKCSH, PRKCZ, PRKRA, PROC, PROCR, PRORP, PROS1, PROX2, PRRX1, PRSS53, PRUNE1, PSD, PSEN1, PSMA4, PSMC3, PSRC1, PTGES3, PTK2, PTK7, PTPMT1, PTPN11, PTPN22, PTPRJ, PUS10, PYGO2, PYROXD2, QARS1, QPCTL, QRICH1, QSOX2, QTRT1, R3HCC1L, R3HDM2, RAB11B, RAB1A, RAB23, RAB3IL1, RAB3IP, RAB44, RAB5C, RAC1, RAD51C, RAI1, RALGDS, RANGAP1, RAPH1, RAPSN, RASGEF1B, RASIP1, RASSF1, RBM39, RBM5, RBM6, RBMS2, RCOR1, RDH13, REEP1, REEP2, REEP3, REEP4, RELA, REST, RETSAT, REX1BD, REXO4, RFT1, RFX5, RGL3, RHOA, RIIAD1, RILPL2, RIOK3, RIT1, RMC1, RMND5A, RNASEH2C, RNF103, RNF11, RNF123, RNF144B, RNF151, RNF181, RNF215, RNF26, RNF40, RNF43, ROMO1, RORC, RPEL1, RPH3A, RPL36AL, RPL3L, RPL6, RPL7A, RPRML, RPS2, RPS6KL1, RSBN1, RSPH6A, RTN4RL1, S1PR5, SACK1C, SAMM50, SANBR, SARS1, SATB2, SAYSD1, SBF2, SBNO1, SCAMP3, SCAND1, SCARA5, SCARB1, SCGN, SCMH1, SCN10A, SCN5A, SCUBE1, SCUBE2, SCYL3, SEC24C, SEC24D, SEC61A2, SELE, SELENBP1, SELENOI, SELL, SELP, SEMA3F, SEMA4A, SEMA5A, SEMA6C, SEMA6D, SEPTIN4, SERHL2, SERINC1, SERPINA1, SERPINH1, SERTAD4, SETD1A, SETDB1, SF3A3, SF3B2, SF3B4, SFMBT1, SFR1, SFTPB, SFTPC, SFXN2, SGK1, SGSM2, SH2B3, SH3PXD2A, SH3RF1, SHC1, SHISA4, SHISA8, SHROOM1, SHROOM3, SIDT2, SIPA1, SIX5, SKA2, SKAP1, SKI, SKIDA1, SLC17A3, SLC19A2, SLC1A4, SLC22A1, SLC22A2, SLC22A3, SLC22A4, SLC22A5, SLC25A26, SLC25A44, SLC26A4, SLC26A6, SLC27A6, SLC2A12, SLC2A6, SLC35A1, SLC35D2, SLC35D4, SLC35F1, SLC35F6, SLC35G2, SLC37A4, SLC39A13, SLC44A2, SLC5A3, SLC68A1, SLC6A4, SLC71A2, SLFNL1, SLIT3, SLK, SMAD3, SMAD7, SMARCA4, SMDT1, SMG5, SMG6, SMIM8, SMUG1, SNF8, SNORC, SNRNP27, SNRNP35, SNRPC, SNRPD2, SNU13, SNX21, SNX27, SNX32, SOD2, SORT1, SPATA25, SPATS2L, SPC24, SPI1, SPOCK1, SPPL2C, SPPL3, SPSB2, SPTSSA, SREBF1, SREBF2, SRFBP1, SRR, SSH2, SSPN, SSR3, SSRP1, ST3GAL4, ST8SIA4, STAB2, STAC2, STAG1, STARD3, STAT3, STAT5A, STAT5B, STBD1, STH, STKLD1, STN1, STRC, STX19, STX1B, STX4, STXBP5, SULT2B1, SUPT4H1, SURF1, SURF2, SURF4, SURF6, SUSD2, SV2A, SWAP70, SYMPK, SYNE2, SYNPO2L, SYPL2, SYT11, SYT14, TACR2, TAF1A, TAF5, TAFA2, TAGLN, TAGLN3, TARS2, TBC1D12, TBC1D32, TBC1D7, TBKBP1, TBL3, TBX20, TBX5, TBXAS1, TC2N, TCAP, TCF21, TCTA, TDRD10, TDRD15, TDRKH, TEAD3, TEF, TEN1, TES, TEX14, TEX2, TFPI, TGFB1, TGFB2, THAP5, THBS3, THOC5, THRB, TIMM17A, TIMM29, TIPARP, TLR2, TLR3, TMED1, TMED10, TMED4, TMEM106B, TMEM116, TMEM150A, TMEM170A, TMEM183A, TMEM258, TMEM40, TMEM41B, TMEM59, TMEM59L, TMEM79, TMEM88, TMEM91, TMEM9B, TNFRSF13C, TNS1, TOM1L2, TOMM40, TOP1, TP53BP1, TP53I13, TP53INP2, TPBG, TPMT, TRAF1, TRAF3IP3, TRAFD1, TRAIP, TREX1, TRIM22, TRIM36, TRIM37, TRIM38, TRIM47, TRIM48, TRIM49B, TRIM5, TRIM51, TRIM58, TRIM64C, TRIM65, TRIM73, TRMT61A, TRPC4AP, TSC2, TSEN2, TSPAN14, TSPAN15, TSPOAP1, TSR1, TTC39A, TTLL6, TTN, TUBA8, TUBG2, TUBGCP4, TUFT1, TULP1, TVP23B, TWIST1, TXNDC12, TXNL4B, TYW5, UBA52, UBA7, UBE2Z, UFL1, UGGT1, UMPS, UNC119B, UNC13D, UNK, UQCC1, UROC1, USP15, USP19, USP24, USP34, USP36, USP39, USP4, USP53, USP54, UST, UTP11, VAMP5, VAMP8, VANGL1, VCL, VEGFA, VEPH1, VEZT, VKORC1, VPS11, VPS37B, VWF, WBP1L, WBP2, WBP2NL, WDR12, WDR5, WDR59, WDR6, WFDC10B, WFDC3, WIPF1, WNT2, WNT3, WNT8A, WNT9B, WT1, WTAP, XCL1, XCL2, XPO1, XPO7, XRCC6, XXYLT1, YEATS4, YIPF2, YLPM1, YRDC, YY1AP1, ZBTB7B, ZBTB7C, ZC2HC1C, ZC3HC1, ZCCHC10, ZEB2, ZFHX3, ZFP1, ZFPM1, ZFPM2, ZHX3, ZNF19, ZNF292, ZNF322, ZNF335, ZNF367, ZNF408, ZNF410, ZNF414, ZNF451, ZNF469, ZNF513, ZNF598, ZNF629, ZNF639, ZNF646, ZNF652, ZNF653, ZNF668, ZNF768, ZNF827, ZNF831, ZPBP2, ZPR1, ZSWIM8, ZXDC
